Paper: PMC9977678
Source: Rummagene, which extracts columns of genes from supplementary tables. Genes are given as human symbols even where the study used another organism, and not in the table's order.

Column: 41586_2022_5628_MOESM9_ESM.xlsx-Sheet2-Unnamed_0
Caption: at 4 °C for 30 min with the fixable viability dye eFluor 780 (1:1,000, 6**5**)  Antibody list. List of antibodies (antigen, clone, fluorochrome, dilution and manufacturer) used for high-dimensional spectral flow cytometric analysis
Genes (16): ATXN1, CD24, CD274, CD44, CD63, CD80, CD9, CLEC12A, FAS, ICAM1, IL33R, ITGA2B, ITGA4, ITGAX, PECAM1, PTPRC
